Gene lists read by software from the paper's tables and supplementary files (Rummagene). Names were converted to human gene symbols, whatever the organism studied; row order is not kept.

Genes (10): LCE2A, C1QB, ITGAM, LCE1F, CD19, LCE1C, LCE2B, LCE1B, TREM2, LCE2C
Column: DM2022-5736394.nxml--Gene
Caption: connections were identified (LCE1B, LCE2B, LCE2A, LCE2C, LCE1C, LCE1F, ITGAM, C1QB, TREM2, and CD19). **Table 3**  Topological characteristics of top 10 genes in PPI networkLCE1BLCE2BLCE2ALCE2CLCE1CLCE1FITGAMC1QBTREM2CD19

Paper: PMC9017577
